Paper: PMC11544032
Gene lists read by software from the paper's tables and supplementary files (Rummagene). Names were converted to human gene symbols, whatever the organism studied; row order is not kept.

Column: JDB-16-e70028.nxml-TABLE_1-Gen
Genes (14): ABCC8 APPL1 BLK CEL GCK HNF1A HNF1B HNF4A INS KCNJ11 KLF11 NEUROD1 PAX4 PDX1
